Paper: PMC10275980 (part 1 of 2)
Gene lists read by software from the paper's tables and supplementary files (Rummagene). Names were converted to human gene symbols, whatever the organism studied; row order is not kept.

Column: 41467_2023_39059_MOESM8_ESM.xlsx-Markers_of_ML_LP_and_BC-Unnamed_7
Caption: including GATA3 and KRT18, were upregulated, while basal cell marker genes (KRT14, KRT17, LGALS1, KRT**5**)  Supplementary Data 5
Genes (148): MYL9, ACTA2, MMP7, KRT81, AREG, TIMP1, NUPR1, MDK, G0S2, TAGLN, CXCL1, FOXA1, S100A9, LCN2, LGALS1, EFHD1, APLP2, KRT17, FASN, SAA2, SMIM14, PDLIM4, SLC39A6, MIA, KRT5, GABRP, MMP3, CXCL3, CXCL8, MT-ND3, IFITM3, IGFBP3, ELOVL5, CSTB, GATA3, LY6E, CTSC, AZGP1, AKR1B1, S100A8, PDZK1IP1, MFGE8, S100A1, GSTM3, TFF3, ALDH1A3, LTF, TCIM, PKIB, AKR1C1, SCGB1D2, MT2A, TAT, CCL28, CHI3L1, SFN, IL6ST, NDRG1, FXYD3, PRSS23, ANKRD30A, CRYAB, CD24, TPM2, SOD2, SCGB2A2, MT1E, S100A2, ID1, STC2, PTHLH, RARRES1, KRT15, MAGED2, SCUBE2, CYB5A, DIO2, ANXA1, TINAGL1, CITED4, TFPI2, TMSB10, COX6C, BCAM, FDCSP, SERPINA1, GAPDH, S100A6, PIGR, KRT18, ECE1, CLDN4, CAVIN3, ACTG2, PIP, MYLK, CALML5, MGP, XBP1, MLPH, SNORC, ECRG4, S100A11, CITED1, MUCL1, NDRG2, CST3, CLDN3, SERPINB4, PI3, AKR1C3, AGR2, SAA1, KRT23, VIM, RGCC, ELAPOR1, SLPI, RCAN1, PHLDA1, EMP1, PGR, NPC2, FBXO2, TFF1, LDHA, PLP2, AFF3, CALD1, STARD10, HMGA1, SLC25A37, MT1X, FBXO32, NUCB2, PLAT, NNMT, KRT6B, CCL2, ELF5, CXCL2, KRT14, SCGB3A1, GLRX, AGR3, APOE, SFRP1, ANGPTL4

Column: 41467_2023_39059_MOESM8_ESM.xlsx-Markers_of_ML_in_FA_and_N-Markers_of_ML_in_FA_and_N
Caption: including GATA3 and KRT18, were upregulated, while basal cell marker genes (KRT14, KRT17, LGALS1, KRT**5**)  Supplementary Data 5
Genes (49): TCIM, PGR, FASN, SCGB1D2, SERPINA1, XBP1, CYB5A, COX6C, AREG, CITED1, AFF3, KRT18, MUCL1, TFF3, APLP2, TFF1, ELOVL5, DIO2, MLPH, CST3, EFHD1, FOXA1, SCUBE2, IL6ST, ANKRD30A, TAT, MGP, PKIB, BCAM, STC2, SMIM14, STARD10, PLAT, AGR3, SLC39A6, ELAPOR1, NUCB2, MAGED2, GSTM3, PIP, PTHLH, AGR2, PRSS23, MDK, AZGP1, GATA3, TFPI2, ECE1, SCGB2A2

Column: 41467_2023_39059_MOESM8_ESM.xlsx-Markers_of_LP_in_FA_and_N-Markers_of_LP_in_FA_and_N
Caption: including GATA3 and KRT18, were upregulated, while basal cell marker genes (KRT14, KRT17, LGALS1, KRT**5**)  Supplementary Data 5
Genes (48): PHLDA1, KRT81, HMGA1, PIGR, S100A9, MFGE8, SFRP1, GLRX, SLC25A37, CLDN4, CXCL1, ALDH1A3, CD24, ANXA1, MMP7, CALML5, AKR1C3, KRT15, SLPI, KRT23, RCAN1, CLDN3, SOD2, AKR1C1, SCGB3A1, CHI3L1, CCL28, NDRG2, CXCL3, RARRES1, RGCC, EMP1, S100A8, GABRP, S100A1, PDZK1IP1, CRYAB, PI3, CITED4, SNORC, LTF, SAA2, LCN2, CSTB, SERPINB4, FDCSP, CXCL2, ELF5

Column: 41467_2023_39059_MOESM8_ESM.xlsx-Markers_of_BC_in_FA_and_N-Markers_of_BC_in_FA_and_N
Caption: including GATA3 and KRT18, were upregulated, while basal cell marker genes (KRT14, KRT17, LGALS1, KRT**5**)  Supplementary Data 5
Genes (50): TIMP1, MIA, IGFBP3, ECRG4, TPM2, TAGLN, ACTG2, KRT14, MT2A, SAA1, FBXO2, CXCL8, PDLIM4, NDRG1, CAVIN3, VIM, S100A2, LY6E, AKR1B1, KRT5, FBXO32, LGALS1, LDHA, G0S2, ID1, GAPDH, KRT17, NUPR1, MYLK, PLP2, S100A6, ACTA2, MT1E, NNMT, MYL9, IFITM3, ANGPTL4, SFN, APOE, KRT6B, FXYD3, CTSC, TMSB10, CALD1, NPC2, CCL2, MMP3, TINAGL1, S100A11, MT1X

Column: 41467_2023_39059_MOESM12_ESM.xlsx-ML_down-Unnamed_0
Caption: luminal cells, luminal progenitor cells, and basal cells (Supplementary Fig. 7, Supplementary Data 7). 3**9**  Supplementary Data 9
Genes (501): EIF4A2, H3-3B, ABCE1, PIM3, PCNP, EIF3M, HNRNPA0, LMNA, COX7A2, PRSS3, CAP1, GADD45A, S100A8, TMEM165, AUP1, TXNL1, RPL32, SNRPC, TGIF1, PLP2, GORASP2, COX17, RAB32, COPE, PSME2, TRAM1, AK2, PGK1, MRPL47, NHP2, ZC3H15, TMEM38B, PRDX1, DGUOK, LGALS3, ALG3, S100P, RANBP1, PGM3, DRAP1, AMD1, OSTC, HTATIP2, SELENOT, HIF1A, DPH3, SEC11C, WDR1, NGDN, PSMC1, HSPA9, PFDN4, SMS, PSMD11, RPS15A, RBCK1, LMCD1, AKIRIN2, PSMD7, SPCS3, VDAC1, EIF4E, SLC25A39, ZFAND2A, GRPEL1, FKBP11, BZW1, MAFF, MRPS2, RPS15, GLIPR1, PA2G4, ATP6V0B, PRELID3B, TBCA, HM13, TRA2B, MRPS18A, CORO1C, RNF114, NABP1, PCMT1, ATG101, RPL8, EXOSC4, MRPL52, CACYBP, SEC61B, AKAP12, RPS29, POLR1D, EIF4E2, RAD23A, HCCS, EZR, TOMM22, SQOR, BUD31, NBEAL1, RABGGTB, TMEM45B, NQO1, NTMT1, SNRPE, MTHFD2, CRB3, RAB7A, RPL15, STRAP, ARPP19, EIF2S2, RPL23A, PHB1, FKBP4, TCP1, PTGES3, CCL20, NDUFAF2, ZNF90, DCAF13, PDLIM4, TRAPPC3, TGFB2, TUBB6, CYSTM1, ZNRD2, GPATCH4, CCT6A, RSL1D1, DNAJB11, VCP, SAP30BP, FOSL1, CMSS1, MMADHC, CNBP, ILF2, TOMM40, SAR1A, RPL18A, H1-2, RPS6, TINAGL1, TMED2, SNAPC1, UBE2A, RPS19BP1, TIMM9, TNIP1, CSTB, TRIB3, ARPC5L, RNF126, CCNC, YIF1A, LAMTOR5, SDCBP2, RPSA, TRIM47, PRMT1, NOB1, DDIT3, CNIH4, HNRNPDL, PPA1, RPS2, GSTO1, SF3B5, HNRNPA1, MRPL14, RPS27A, CD44, ARPC1B, POLR2F, BLVRB, CHMP2B, CD47, EMC4, ACTN1, ETF1, NOL7, RPS16, RPL36AL, GULP1, COPZ1, CYC1, SRI, AIMP1, SURF4, POLD2, PHF5A, ATP6V1E1, YTHDF2, DPM1, RPS5, CISD2, SSBP1, ORMDL2, PSMF1, TMEM11, DUSP4, PSMD8, ID3, PSMB2, H2AZ1, UBE2L3, UBE2D1, NELFE, UCHL3, ARHGAP29, CDC42EP1, PSMD14, TIMM13, NUDC, SRM, DAZAP1, PRSS8, PSMB6, FAM3C, NDUFA6, RPL10, COTL1, CCT2, DERL2, ACTR3, HSP90AB1, SDF2L1, WDR74, NAA50, GTPBP4, GNL3, KRT6B, RPS13, STOML2, MRPL18, ZNF593, PPIA, YWHAZ, RPL13A, CIAO2B, MRPL12, TMEM147, NIFK, NOP16, FSTL3, HSPA8, SLIRP, OSER1, SPTSSA, RNPS1, CD24, RAE1, CXCL3, IMP4, ATP5MK, JMJD6, NAA20, TUBA4A, P4HB, GAL, GOLT1B, SNRPD2, SNRPB, ANGPTL4, NME1, BCAR3, GIPC1, YBX3, PNO1, FXYD5, TFPI, NSFL1C, KRT19, RPS27, RAD23B, SLC35B1, PSMC4, PSMB5, DCUN1D5, TMSB10, ACOT9, ATP1B3, KDELR2, NOP56, HNRNPC, SNX3, MORF4L1, SNRPB2, RPL19, GTF2A2, DNAJC2, SNRPA1, SRP19, RPLP0, PSMC3, RALA, PSMA1, CD59, SPINT1, CDCP1, COX6A1, LYAR, DUSP14, RPL7L1, TATDN1, RPF2, UTP11, UBAP1, MDH2, PTGR1, RASSF1, NUCLEOLIN, PPP2R2A, CSRP1, ADPRS, EIF5B, CCT5, TKT, GHITM, GADD45GIP1, EEF1D, YRDC, AHSA1, RAB10, RHOC, CCT4, RNF181, FAU, EIF1AX, CDKN1A, DSTN, DNAJA1, TALDO1, ARHGDIA, DKC1, DDX21, RRAS2, UGDH, AEN, SNRPG, PDZK1IP1, PKM, ISG20, TMEM208, PFKP, NPM1, BRIX1, ARID5B, RPL27, NDUFB9, PI3, ZC3H12A, SERPINB1, NANS, MORF4L2, CXCL16, PTP4A1, PLIN3, ERRFI1, EIF3D, HNRNPH3, OCIAD2, MISP, PSMB1, ABL2, RPS12, CLDN4, NAA10, NIP7, BLOC1S2, MRTO4, VDAC2, VAPA, RPS7, NOP10, CHORDC1, CLDN7, CCT7, TMEM167A, SRP68, MRPS18C, SERTAD1, ARF1, PNP, ZPR1, ANAPC11, YWHAQ, CKS2, STIP1, SNRPD1, BNIP3, IL32, PELO, ERO1A, FBXO32, CALM2, TAF1D, TIMM50, PSMD2, NDRG1, EIF4H, TMBIM1, RBM8A, MAP2K3, CLIC1, NXT1, RPS27L, KARS1, COX5A, STX3, NDUFAB1, FKBP1A, TPD52L2, UFM1, CFL1, RPL9, ARPC2, MRPL23, WBP2, MRPS12, RPS20, RAB1A, WDR43, RBX1, IFRD1, PSMB3, PSMA3, CAPN2, TRIR, JPT1, SBDS, EIF3J, BAG3, SDCBP, UQCRFS1, SAP18, ADRM1, PDCD5, PPP2CA, EIF4EBP1, CCK, GNL2, EEF1B2, KRT16, PRDX4, RPL38, SLPI, ADK, MAP1LC3B, EMC6, DAPK3, SF3B6, LAMB3, KRT80, SRPRB, MAPRE1, MTDH, RPL4, CD99, PSMD12, RSL24D1, HSPD1, MAGOH, SRSF3, TMEM40, TRMT112, RAB5IF, CLTA, TSC22D1, MED10, USP53, YWHAH, BEST1, EIF2S1, CD63, FNTA, PHLDA3, PSMA4, OSMR, MYL12B, NUTF2, TIMM44, RPL22L1, GNAI3, EMP3, C1QBP, COXFA4L3, UBE2D2, SEC13, EBNA1BP2, HINT1, RPL23, CCT8, CEBPG, NOP58, BTG3, EIF3I, CCDC124, RPL37A, C19orf33, EIF3E

Column: 41467_2023_39059_MOESM6_ESM.xlsx-fibroblasts-DEGS_of_fibroblasts_between_normal_and_fibroadenoma_tissues
Caption: (Fig. 1c). Among stromal cells, fibroblasts increased significantly in FAs (Fig. 1c, Supplementary Fig. **3**)  Supplementary Data 3
Genes (451): GSN, NDRG2, BTG1, VMP1, GSDME, WNT6, YPEL3, F2R, DIO2, HGF, TMEM158, FTL, TLN1, IGFBP3, SVIL, PTN, CAV1, PLAU, LDB2, SEC31A, CLDN15, ARID5B, PIP4P2, NR2F1, COL6A6, VCAM1, CPQ, FXYD6, SNORC, NFIL3, SFRP4, IER5, C1S, CNTN1, RAI14, TBX18, SFRP1, CLEC2B, CLEC14A, CELF4, HSPB1, ELOB, LMO4, SSBP2, ID2, PHLDA3, LAMA2, PLTP, RSRP1, LGALS3BP, PROS1, BOC, PRRX2, HOPX, APOC1, ACTA2, EPB41L2, FLNA, RPS27L, LAPTM4A, BEX2, KLF6, CXCL6, GSTM5, CHST2, DAAM1, ISLR, LSP1, TCF4, FOSB, XPC, PLCB4, CSRNP1, GADD45B, PENK, IRS2, KITLG, PMEPA1, HNMT, LONRF2, CD44, MT-CYB, CXCL1, LY6E, ABCA8, LAMP5, NRP1, DUSP6, DST, FHOD3, H1-10, ADAMTS1, GPC3, MT-ND5, HSPH1, COL14A1, ENPP2, PFN1, IER5L, TMEM59, ALDH7A1, SDC1, IGF1, SLIT3, DLK1, FREM1, PLPP1, RPL27A, MT-CO2, ARSI, MDK, RND3, UPP1, SLC7A3, MAP1LC3A, COL4A2, AQP3, ZC2HC1C, DUSP5, MXRA5, CRABP1, RGS4, B4GALT1, GIMAP4, AOPEP, CALD1, LAMB2, COL15A1, BTG2, CASP1, TERF1, SERTAD3, SGCE, DDIT3, IFITM2, KCNE4, KLF2, ZFP36L2, SLC5A3, UBE2B, HSPA1B, HSPA6, BARX1, ELN, LHFPL6, ZFP36, HNRNPH1, S100A6, PTGS2, AMOTL1, SCGB2A2, GJA1, HCFC1R1, CLEC11A, FMO1, GOLGA4, RARRES1, TNFSF12, COLEC12, GBP1, NOTCH2, MT1X, BMP2K, KLK8, PPP1R15A, PLAGL1, NOVA1, MT-CO3, ACP5, DPT, THBS1, ZMAT3, SCPEP1, IFNGR1, ALDH1A1, MUCL1, SLF1, PNRC1, RPS26, SFRP2, MFAP5, EGR2, CH25H, EFEMP1, CXCL12, FGF7, CDKN2C, NFIB, CPE, AKAP12, TFF3, ZFHX3, TMPO, SHOX2, SOCS2, GRAMD2B, NPPC, GEM, SERTAD1, ANPEP, FOS, JUND, NDUFS5, PI16, SPARCL1, AQP1, EPHX1, ALKAL2, HSD11B2, TNC, RNASET2, MT-ND2, GPM6B, CCL2, ARHGAP6, VIPR2, GNPTAB, PRRX1, THRB, MMP3, IRF1, KRT19, EDNRA, EGR3, IRF2BPL, OMD, PCSK1N, TNFRSF1A, PTGFRN, KLK6, AKAP9, EEF2, GAS1, CCDC80, FXYD1, OLFM2, MT-ND3, MACF1, GOLGB1, GGT5, SOCS3, IER2, LRRN4CL, LGALS3, HLA-B, ABCA6, ACTB, F10, EDNRB, ACVR2A, SLC2A3, PRKDC, MCL1, MT1E, GINM1, PLAC9, VGLL3, DUSP1, TMBIM4, EFNB2, MAFF, RPL37A, NPTN, TXNIP, ECM1, MT-ATP6, TRIL, MIA, APOE, ID1, COL6A2, ID3, VCAN, LIMA1, TMEM98, RPL7, ENPP6, RPS8, MYADM, LMCD1, CGNL1, CD248, CD47, CEBPB, POSTN, FRZB, DNAJB4, RAMP1, SERPINE1, UACA, TSC22D1, HSPA1A, SMPDL3A, MIDEAS, MYH10, ENPEP, MT-CO1, GADD45G, CST3, TAGLN, FGF1, ATF3, CDH11, HDLBP, CALM2, NTM, PTGDS, PRSS23, HSPE1, NR4A1, CEP162, CYSLTR1, DNAJB1, ATP6V0D1, IGF2, CCN1, HMGN2, RPS10, MYC, SELENOP, SULT1A1, PRNP, TMEM176B, MMP10, ITM2B, CD81, PIK3R1, MOB3B, NID1, IFI27, MEIS2, C11orf96, TIMP3, FBLN2, VEGFD, LAMC3, MGP, INTS6, GMFG, ABI3BP, SPON2, CXCL14, MT-ND6, CITED2, CEBPD, FMO2, CFD, APOD, TOB1, IGFBP2, LGMN, HTRA3, LAMB1, SERPINE2, MFGE8, JUN, PCOLCE, SERPING1, TNFSF10, CCN2, PIP, FZD3, FAH, MYL12A, NR4A2, CADM1, KRT15, MT-ND1, EID1, KLF10, CRYAB, SELENBP1, MMP23B, BICC1, NFKBIA, FGL2, B2M, SLC2A4RG, KERA, UBC, IER3, EGR1, ACTG1, TMPRSS9, RAD51B, ADAM12, MT2A, C1QTNF4, SRRM2, TFPI, LPL, RASL11B, FZD7, CRABP2, PLCB1, COL6A1, NBL1, CCL8, TMEM176A, TAC1, H4C3, STING1, SPRY1, FAM107B, RPS19, DUSP2, RASD1, BST2, ARRDC3, IGSF8, SOD3, COMP, SBSPON, RHOB, CRISPLD2, SQSTM1, OSR1, CTSB, SERPINF1, DPYSL3, ADAM33, COL6A3, IRF2BP2, ALDH1A3, TNFAIP6, TNN, TPM1, STMN1, CFH, HES1, H3-3B, FABP4, HSP90AA1, CCNL1, ECEL1, LFNG, TSHZ2, CTSK, HLA-A, RHOJ, RDH10, FAP, MRPS6, MT-ND4, SRPX, NKD2, JUNB, CCDC186, MYL9, MMP13, PHPT1

Column: 41467_2023_39059_MOESM6_ESM.xlsx-endothelial_cells-DEGS_of_endothelial_cells_between_normal_and_fibroadenoma_tissues; 41467_2023_39059_MOESM6_ESM.xlsx-pericytes-DEGS_of_pericytes_between_normal_and_fibroadenoma_tissues
Caption: (Fig. 1c). Among stromal cells, fibroblasts increased significantly in FAs (Fig. 1c, Supplementary Fig. **3**)  Supplementary Data 3
Genes (98): STMN1, RCAN2, RBP1, EGFL6, SPARC, ARPC5, DSTN, RPL27A, RAMP1, NET1, PLN, RGS5, MAGED2, COL3A1, MT-CO3, HEY2, AGR2, PRSS23, TLN1, MT-ND3, VCAN, MUCL1, CXCL14, CCL19, ZMAT3, ACTG2, PRRX1, SERPINI1, FILIP1L, COL1A2, POSTN, ASPN, KCNJ8, MGLL, PDE5A, NUCLEOLIN, NCKAP5, ACTA2, PRSS35, EDNRA, THY1, MGP, MYH11, MYLK, COL1A1, CALD1, SERPINA1, PMEPA1, IGF2, H4C3, MT-ND6, TPM2, NDUFS5, SERPINE2, CEP162, FN1, FAT1, UACA, ANGPT2, OLFML2B, PIP, RPS10, PLCE1, PTN, SCGB2A2, RPL23, CASQ2, MT-ND2, APOE, CBLN1, RPS19, GUCY1A1, MDK, COXFA4, NTRK2, RAD51B, RAB13, PHPT1, UQCRB, SCGB1D2, TAGLN, TPM1, SBSPON, SLIT3, RPS27L, SFRP2, KCNAB1, TFF3, COL4A2, LDHB, ADIRF, CCND1, MT-ND1, ITGB1, COL4A1, NEXN, LMOD1, RERGL

Column: 41467_2023_39059_MOESM6_ESM.xlsx-immune_cells-DEGS_of_immune_cells_between_normal_and_fibroadenoma_tissues
Caption: (Fig. 1c). Among stromal cells, fibroblasts increased significantly in FAs (Fig. 1c, Supplementary Fig. **3**)  Supplementary Data 3
Genes (68): C1QC, PLEK, APOC1, FCGBP, H1-4, TFPI2, CCL3, CTSB, CCL4, PRF1, MGP, CD160, AGR2, SCGB1D2, MS4A7, SERPINA1, SAT1, RNF213, IGSF6, DAB2, SCGB2A2, DUSP6, CA2, GRN, PPP1R14B, APOE, ITGB2, TFF1, CST3, GZMA, MT-CO3, MAFB, NPC2, KLRD1, MT-ND3, ELF1, XCL1, CTSD, MS4A6A, MARCKS, IFNG, GZMH, GOLGB1, AIF1, TFF3, MT-ND1, PIP, NKG7, PSAP, CYBB, CEMIP2, FCGR3A, AZGP1, EFHD2, CD14, TLN1, C3, TYROBP, CST7, C1QB, TNF, XCL2, FTL, C1QA, FCER1G, MUCL1, GNLY, CCL4L2

Column: 41467_2023_39059_MOESM10_ESM.xlsx-DEGs_of_total_epithelial_cells-Unnamed_0
Caption: We identified 381 upregulated DEGs and 485 downregulated DEGs in epithelial cells (Supplementary Data **7**)  Supplementary Data 7
Genes (851): FTH1, LTBP3, FHL2, NKTR, BTG3, TMEM258, JUN, ATP5MF, NDRG1, GALNT6, ATP5MC1, AGRN, IL6ST, PDLIM4, ACTB, UBE2D2, RERG, RABEP1, EIF2S1, CD68, CDKN1A, C1orf21, CDH1, PRDX1, SCGB1D2, NQO1, THUMPD1, ENPP1, LRRC59, CRYAB, SF3B6, ARF4, EIF4A1, RPLP2, RPL18A, MRGPRX3, MT-ND5, APBB2, RSRP1, VPS13C, AUTS2, FOXA1, CTNND1, CCT6A, AR, SFN, SCUBE2, DPP7, SYNE2, AKR1C3, IRX3, NINJ1, DDIT4, EID1, POMP, S100A14, LAMP1, SQOR, VKORC1, FAM3C, HMGN3, TIMM17A, EPCAM, FTO, CHCHD2, IFITM3, RPL7, SH3BGRL3, MIA, RPS2, PCNP, ELOVL5, ANAPC11, CCDC170, SAA2, NNMT, NFIA, SAT1, TFAP2A, AKAP9, FOSB, TPI1, YWHAH, ZFP36L1, PDCD5, BIRC3, EIF1, NPM3, MT-ATP6, HNMT, GADD45GIP1, POLR2L, B2M, IRF2BP2, RARRES1, MARVELD3, CCDC124, MT-CO1, STOML2, AKR1B1, VDAC2, CANX, IMP4, RAB5IF, MMADHC, TGFBI, SMS, LY6E, NPTN, ISG20, MAGED2, UQCRQ, TALDO1, H3-3B, MMP7, PRMT1, KMT2C, IGFBP5, UBE2M, FARP1, NFKBIA, DDX17, CXCL3, KRT5, RPS27L, RNF181, SNRPD1, FBXO2, HSPA5, HES1, ARF1, LY6K, RERE, MORF4L1, METRN, SERP1, CP, MT-ND2, RPL31, GPX1, PSMA4, PSMA3, GRPEL1, PERP, PSMA7, KRT6A, CCT5, HERPUD1, TSPAN13, OSBPL1A, TACSTD2, EIF4E2, YBX1, CALD1, ZNF652, PTP4A1, TCEAL9, SDCBP2, FDCSP, ZNF593, PEBP1, DDX39A, TAGLN2, LAMB2, CHMP4B, SCGB2A2, RANBP1, CYC1, SNORC, ANKRD30A, BEST1, MT-ND3, TBC1D9, TPM2, CSRP2, PSMB5, EMC6, AHCYL1, DNAJB11, BLVRB, PRSS23, CXCL8, SELENOP, CMTM7, ELF5, MYL6, PDZK1, AGR2, CBR1, PSMB6, SERPINA5, CKS1B, CRACR2B, LGALS3, HNRNPC, DEPP1, RHOBTB3, RBM47, ANXA3, COTL1, GLRA3, RPS29, ANXA5, RPL23A, CD81, PRELID1, TNFSF10, H3-3A, AIG1, ZNRF3, SOD2, PIP, FKBP5, BACE2, FOS, ITM2B, RBM8A, ATOSA, MBTPS1, TFF3, MRPL14, LDHA, GATA3, SMIM22, CASZ1, TM4SF1, CTSC, NECTIN2, CHI3L1, RPL38, RAN, CIRBP, TXN, PCM1, DEFB1, ECE1, RAB32, PKIB, FTL, PCYOX1, PABPN1, NDUFS5, RPS15, DIRAS3, LRP2, PIM3, SMARCA2, PPP1R15A, PHF5A, GOLGB1, AZGP1, POLR2F, CXCL1, PLP2, EIF6, WTAP, WDR1, AHNAK, TAF10, GSTP1, GCC2, ACADSB, ESR1, DUSP1, GLUL, FABP5, FASN, TCIM, DDX5, TRPS1, ALDOA, ADD3, LGALS3BP, ELAPOR1, SLC12A2, MARCKSL1, RPS27A, ZFP36, PRNP, TMC4, SMOC2, DHCR24, RPSA, RPS19BP1, RPL36AL, ITGA2, S100A2, BORCS7, ARHGDIA, RAD23A, TMBIM1, BTG1, GSTO1, SUB1, EVA1B, CAP1, TRIM47, KRT15, RPS16, SLC16A3, TPT1, NR4A1, SRI, ROMO1, ACTN1, ERBB4, CHPT1, S100A10, MACF1, ORMDL2, SOX4, BCAM, NEK10, GCLM, CFL1, DSP, TIMM13, ALDH1A3, HIPK2, SPTAN1, CAVIN3, CA2, PSMB3, S100A9, NR2F2, ECHDC2, EMP3, PGK1, TKT, MRPL47, CORO1C, CIAO2B, PRDX4, IRX2, KRT23, TLE5, DGUOK, MYB, PSMB7, HMGA1, SQSTM1, AKR1C1, TMEM238, LRBA, TNFRSF12A, SERPINA1, SPDEF, SPHK1, ACAA1, HNRNPH1, KMT2A, MXD4, RUNX1, SH3GLB2, JUNB, TMED9, COX17, FXYD3, CYP1B1, NBEAL1, DRAP1, SHROOM3, NUCB2, KRT7, TAT, DIO2, ATP5ME, PTHLH, BPTF, ECI1, SH3BGRL, DDIT3, ARGLU1, MSN, SLC25A29, SEC11C, ARSD, NRIP1, HSPA1A, CA12, SVIL, EIF5A, CLU, LRRC26, GALNT7, ZNF90, RARRES2, SAA1, CD46, DNAJB9, SDCBP, TNIP1, CD59, PSMC3, RBBP8, NOP16, GUSB, LGALS1, PDZK1IP1, CTSZ, MBD2, MCCC2, FCGRT, NTMT1, ATF3, N4BP2L2, RPS27, G0S2, LRIG1, PI3, RAB11FIP1, BNIP3, NDUFB8, PSMC1, DCXR, KYNU, LSM7, MAP2K2, KRT6B, BCL2, CRIP1, ELOC, HMOX1, PGR, LCN2, GTF2I, ATF4, SCGB2A1, APLP2, FXYD5, ARHGDIB, AK1, KLK5, TST, MUC1, IL32, KIF16B, IER2, MIF, ENO1, JUND, SNU13, NSFL1C, ANXA1, GALNT1, XBP1, IGFBP2, ADAM10, CD55, PBX1, EIF3I, CLTB, IGF1R, SF1, SNRPG, H2AZ1, NPY1R, CARHSP1, CLIC1, CYB5A, AUP1, RPL35, NAA20, PIGT, PLAU, PRLR, DCPH1, SYTL2, ZG16B, CCN1, TUBA1B, MDK, TFPI2, RPS17, DUSP14, SNRPE, RPS20, S100A1, SGK3, OAZ1, RPL27A, GAPDH, UTRN, STAT3, IDH1, UBE2L3, ASH1L, ACTG1, MT-CYB, MT-ND4L, VDAC1, YWHAQ, TRAPPC3, TPD52L2, SEC61B, RPLP0, AK5, IFI27L2, CDH3, RPL13A, EMC4, SSR3, RPL8, UBE2D3, TBCA, FLNB, SLC7A2, GREB1, SELENOK, CITED1, KDELR2, GRN, CCL28, FLNA, CREB3L4, TPM4, CADPS2, TIMP1, PSMD12, TMSB10, PREX1, S100A6, PLAUR, CCDC57, SMIM14, ATP6AP1, LGALS7, ZNF91, SUSD3, IQGAP2, EIF2S2, RPS4X, SLC44A1, YIF1A, KDM4B, IGFBP4, FBP1, ATP5MK, HINT1, USP22, CCT4, PTMS, EGR1, C16orf89, ERO1A, COPE, S100A8, MT-CO3, HNRNPA0, ARLN, RPL21, IGFBP6, PSMD14, PSMA1, TMBIM4, STARD10, RPS19, SELENBP1, NHP2, CITED4, CDC42EP1, SNX3, IFITM2, PMAIP1, TRAPPC1, WBP2, NME3, FSTL3, SDF2L1, LDHB, TTC3, CNIH4, KRT16, AFF3, PTTG1, MED10, IRX5, PRSS8, TINAGL1, S100A11, GOLT1B, NHERF1, KCTD3, MRPL52, ABCD3, NOP56, PLEKHH3, H2AJ, GLRX3, MT-CO2, SLIRP, BAMBI, TUBB, MRPS6, MAP2K3, AGR3, GLA, ID1, MGST3, GNAS, ATP1B3, OSMR, ASAH1, STC2, VIM, RHEB, IRF6, PKM, MYDGF, TUBB6, OCIAD1, MGLL, MAP1LC3B, GHITM, CEBPB, CENPW, NPC2, CCPG1, INPP4B, ALCAM, ARPC1B, ERP29, TMED4, MAD2L2, SNRPD2, TC2N, HACD3, MAP3K1, SLC40A1, PFDN2, KRT18, OSER1, TTC39A, COPZ1, GFRA1, PSMB2, LRRC75A, GSTK1, SORBS2, PFN1, SRSF6, ANGPTL4, TM4SF18, PSMB1, ADRM1, PHGR1, EFHD1, PRDX5, DCDC2, PPIF, PDCD4, ID2, COX6A1, TNFAIP6, RPL27, ADM, WNT4, SNRPA1, SREBF1, PRSS3, INHBB, PPP2R2A, NDUFAF2, NME1, CYCS, NFIB, TUBA1C, SF3B5, TRMT112, TTC14, DNAJB1, EIF3J, NDUFB9, CAV1, SNRPB, MYL9, PFKP, MT2A, MYBPC1, PSMD7, CAV2, PGAM1, RALA, MARCKS, COL6A2, THSD4, WFDC2, MRPL12, RHOC, PLIN2, AREG, TMSB4X, ATRX, NEDD8, SCGB3A1, LTF, NPDC1, KRT14, ID3, TMEM147, LPP, TMEM176B, HSPA1B, NHERF2, SBDS, CAPN2, RHOB, FBXO32, LAMB3, EMP2, PTPRF, CD164, SLC1A5, ARPC2, POLR1D, RASEF, CDCP1, HNRNPH3, HSPB1, PI15, NTRK2, LAMC2, CALML5, GUK1, VTCN1, RBX1, SCP2, H1-2, GADD45A, PHLDA2, CCNG2, COX6C, NUPR1, TYMP, CD44, HES4, TAGLN, UPP1, PRDX3, COX7A2, KRT17, VAV3, ODC1, CXCL16, CLDN3, PLSCR1, IGSF1, MYLK, KLF2, PDLIM7, GLIPR1, CCDC74A, MUCL1, ANXA2, PIGR, RAB1A, STRAP, CISD1, TUBA4A, BTG2, NOP10, ZKSCAN1, LAMTOR5, CSTB, NUCKS1, ERBB3, CCL2, MED13L, UQCRFS1, CST3, EIF4EBP1, RPL15, AKIRIN2, CTSH, TOB1, TCP1, KRT81, PLAAT4, GYPC, PHYHD1, PFDN4, S100A16, MYL12A, EIF5, RHOA, PLAT, PRP4K, TMEM59, LONP2, PHLDA1, MLPH, TFF1, ATP5MJ, SLPI, RNF114, MT-ND4, RNASET2, MT1X, IFRD1, SELENOS, CPB1, NUTF2, NDUFA6, GSTM3, CAVIN1, IGFBP3, RAB7A, ATP5MC2, SLC3A2, GAMT, PSMD8, LGALS7B, PSME2, GMNN, PTP4A2, TXNRD1, PHLDA3, SERPINB4, ERBB2, RBM3, MANF, TFAP2B, MGP, ATP6V0B, SERPINB5, GJC3, TGOLN2, ACTG2, ACTR3, SLC39A6, CXCL13, NUMA1, EMP1, CD63, FKBP1A, IL20RA, SEC61G, RRBP1, EVL, CPE, SARAF, MRPL23, SLC38A1, FOSL1, MT-ND1, BOD1L1, SLC4A7, ITPR2, UFM1, MGST1, CMBL
